Paper: PMC12919125
Source: Rummagene, which extracts columns of genes from supplementary tables. Genes are given as human symbols even where the study used another organism, and not in the table's order.

Column: media-2.xlsx-ST_24-Unnamed_5
Genes (982): ABHD5, ABI1, ABTB3, ACO1, ACP1, ACTN2, ACTR1B, ACTR5, ACVR2A, ADARB1, ADARB2, ADD1, ADGRA3, ADGRB1, ADGRB2, ADGRB3, ADGRL2, ADGRL3, ADGRL4, ADNP, AFF3, AGAP1, AGBL4, AJAP1, AKAP6, AKT3, ALCAM, ALKAL2, ANKS1B, ANO10, ANXA1, ANXA3, APBA1, APBA2, APBB2, APP, ARAP2, ARC, ARGLU1, ARHGAP15, ARHGEF12, ARHGEF26, ARID1B, ARID2, ARID5B, ARNT2, ARPP21, ARRDC3, ASB4, ASCC3, ASIC2, ASPG, ASTN1, ASTN2, ASXL1, ASXL3, ATF2, ATF7IP, ATP2B1, ATP6V1H, ATXN1, AUTS2, B3GALT2, BACE2, BAIAP2, BARHL1, BARHL2, BAZ2B, BBX, BCHE, BCL11A, BCL11B, BCL9, BDNF, BHLHE22, BHLHE41, BIRC6, BLTP1, BMERB1, BOD1L1, BRINP1, BRINP2, BRINP3, BTAF1, BTBD3, BTG1, BTRC, BUB3, BUD13, C10orf90, C11orf58, C3orf38, C4orf33, C6orf118, C9orf72, CA10, CAB39L, CACNA1C, CACNA1D, CACNA1E, CACNA1G, CACNA1H, CACNA2D1, CACNB4, CACNG4, CACNG7, CADM1, CADM2, CADPS2, CALB1, CAMK1D, CAMK2A, CAMK2D, CAMTA1, CAPZA2, CBLN2, CBLN4, CBR4, CBX8, CCDC171, CCDC50, CCDC85A, CCDC93, CCNE1, CCNJ, CCSER1, CDC42BPA, CDC73, CDCA7, CDH11, CDH13, CDH18, CDH2, CDH20, CDH23, CDH4, CDH5, CDH6, CDH7, CDH8, CDH9, CDIN1, CDK14, CDK5R1, CDK6, CDKN2C, CELF2, CELF4, CENPC, CENPW, CHD2, CHD7, CHL1, CHMP2B, CHN1, CHORDC1, CHRM2, CHRNA2, CHRNB2, CILK1, CLEC14A, CLSTN2, CMPK2, CNOT4, CNTN2, CNTN3, CNTN4, CNTN5, CNTNAP2, CNTNAP4, CNTNAP5, COG5, COPB1, COPS8, COX10, COX7A2L, CPEB2, CPEB4, CPNE4, CPNE8, CPXM2, CRIM1, CSMD1, CSMD2, CTIF, CTNNA2, CTNNA3, CTNNAL1, CTTNBP2, CUL3, CUX1, CXCR4, CXXC4, CYLD, DAB1, DACH1, DCAF5, DCC, DCLK1, DDIT4, DENND1A, DENND1B, DENND5B, DET1, DGKB, DIAPH3, DIP2C, DIPK2A, DIRAS3, DLG2, DLGAP1, DLK1, DLX2, DLX5, DMRTA1, DNAH5, DNAJB4, DNMT3B, DOCK4, DOCK7, DOK5, DOT1L, DPH6, DPP10, DPP4, DPP6, DPYSL2, DRC8, DRD1, DSC3, DSCAM, DSCAML1, DTD1, DTNBP1, DTWD2, DUSP26, DUSP6, DYRK2, EBF1, EBF3, ECI2, EDEM1, EDIL3, EED, EFNA5, EHBP1, EIF3H, EIPR1, ELAVL2, ELMO1, EN1, ENO4, ENOX1, ENTPD6, EPHA3, EPHA4, EPHA5, EPHA7, EPHB1, ERBB4, ERC2, ERCC4, ERICH1, ERICH3, ESR1, ESRRG, ETAA1, ETNK1, ETV1, EXOC4, EXOC6B, EXT1, EYS, EZR, FAF1, FAM135B, FAM163A, FAM168A, FAM174A, FAM181B, FAM241A, FANCL, FAT3, FBH1, FBXL17, FBXO11, FBXO28, FBXO3, FBXO33, FBXW7, FEM1C, FEZF2, FGFR1, FGFR2, FHIT, FIGN, FIP1L1, FLRT2, FLRT3, FOCAD, FOXG1, FOXO3, FOXP1, FOXP2, FUBP1, FURIN, FUT9, FYN, FZD7, GABARAPL2, GABRA2, GABRA4, GABRB1, GABRB2, GAD1, GADL1, GALNTL6, GALR1, GATA3, GBE1, GFRA2, GIPC2, GJD2, GLCE, GLI3, GLIS3, GLRA3, GNG4, GNPDA2, GOLGA3, GPC5, GPC6, GPM6A, GPR26, GPR85, GRAMD2B, GRHPR, GRIA1, GRIA4, GRID1, GRID2, GRIK2, GRIK3, GRIN2A, GRIN2B, GRM3, GRM5, GRM8, GSC, GSDME, GTF2IRD1, HABP2, HACE1, HCN1, HDAC4, HDAC9, HDGFL1, HECTD4, HELZ, HERC3, HIVEP2, HNRNPD, HS3ST1, HS3ST5, HS6ST3, HSD17B12, HSPA8, HTR1A, HTR1B, HTR2A, ID4, IFI44, IFT57, IGF1R, IGFBP7, IGFBPL1, IGSF11, IGSF21, IGSF9B, IKZF1, IMMP2L, INHBA, INPP4B, INSC, INSM1, INSYN1, INSYN2B, INTU, IQSEC1, IQSEC3, IRF2BPL, IRS2, IRX1, IRX5, IRX6, ISL1, IZUMO3, JARID2, JAZF1, JCAD, KALRN, KANSL1, KATNAL1, KBTBD8, KCNA4, KCNB2, KCNC2, KCND2, KCND3, KCNF1, KCNH5, KCNH8, KCNJ3, KCNJ6, KCNMA1, KCNMB2, KCNMB4, KCNQ3, KCNRG, KCNU1, KCTD12, KDM4B, KDM4C, KERA, KIAA0825, KIAA1549, KIAA1614, KIF2B, KIF4B, KIRREL3, KLC2, KLF6, KLF7, KLF9, KLHL25, KLHL29, KPNA2, KSR2, L3MBTL1, LAMA2, LDB2, LHCGR, LHX5, LHX8, LIN28B, LINGO1, LINGO2, LMO1, LMO3, LMO4, LMTK2, LONRF1, LRATD1, LRATD2, LRFN2, LRP1B, LRPPRC, LRRC3B, LRRC4C, LRRC7, LRRIQ3, LRRN2, LRRN3, LRRTM3, LRRTM4, LSAMP, LUZP2, LY6H, LZTS1, MACROD2, MAD1L1, MAGI1, MAGI2, MAGI3, MAML3, MAN1A2, MAP1LC3B, MAP2, MAP3K20, MAP3K7, MAPK6, MAPT, MARCKS, MAST4, MAT2B, MBD5, MBIP, MC4R, MCHR2, MCTP1, MCTP2, MDGA2, MED12L, MED13L, MED27, MEF2C, MEGF10, MEGF11, MEIS2, MET, METTL15, METTL4, MFAP3, MFHAS1, MGAT4C, MITF, MKLN1, MKRN1, MLLT10, MMP16, MMP17, MMS22L, MN1, MOCS1, MORC1, MSI2, MSX1, MTMR2, MYO16, MYT1L, NAALADL2, NALCN, NALF1, NAT1, NAV2, NAV3, NBEA, NCAM1, NCAM2, NCF2, NCOA2, NCOR1, NDFIP2, NDST3, NDST4, NEBL, NECAB1, NEFM, NEGR1, NEUROD6, NEUROG2, NF1, NFAT5, NFIA, NFIB, NFIX, NKAIN1, NKAIN2, NKAIN3, NLGN1, NMNAT3, NMUR2, NOAZFP, NOCT, NOL4, NOVA1, NPAS3, NPM1, NR2F1, NR2F2, NR3C2, NR4A2, NR4A3, NR5A2, NRAP, NREP, NRG3, NRGN, NRIP1, NRN1, NRP1, NRSN1, NRXN1, NRXN2, NRXN3, NSUN3, NTM, NTRK2, NTRK3, NUF2, NUFIP2, NUP35, NXPH1, NYAP2, OLA1, OLFM1, OMG, OPA1, OPCML, OPRK1, OPRM1, OSBPL6, OTOL1, OTX1, OTX2, OXCT1, PAM, PARD3, PARD3B, PARP8, PAX5, PBX1, PBX3, PCBD1, PCCA, PCDH15, PCDH17, PCDH18, PCDH7, PCDH8, PCDH9, PCSK1, PCSK2, PDCD6IP, PDE10A, PDE11A, PDE1A, PDE1C, PDE3A, PDE4B, PDE4D, PDE7A, PDSS2, PEG10, PELI2, PELO, PENK, PEX7, PFKP, PFN2, PHACTR1, PHACTR3, PHC2, PHF21A, PHF21B, PHF3, PHTF1, PHYHIPL, PIGG, PIK3C3, PIK3R1, PITPNC1, PJA2, PKIB, PKN2, PKP4, PLCG1, PLCL1, PLCL2, PLD1, PLD5, PLEKHA5, PLPPR1, PLSCR5, PLXNA2, PLXNA4, PMAIP1, PNPLA3, PODXL2, POM121L12, POU1F1, POU3F1, POU3F2, POU4F1, POU6F2, PPARG, PPARGC1A, PPP2R2C, PPP2R5A, PPP4R2, PRDM16, PRDM5, PRDM8, PRICKLE2, PRKCE, PRKD1, PRKDC, PRKG1, PRKG2, PRKN, PROSER1, PRR20A, PRRC2B, PSAT1, PSMA3, PSMD11, PSMD7, PSME4, PSMG4, PTBP2, PTCH1, PTCHD4, PTK2, PTPN1, PTPRD, PTPRG, PTPRK, PTPRM, PTPRN2, PTPRT, PUM2, PUM3, PWWP2A, QKI, QTMAN, RAB19, RAB7A, RABGAP1L, RALYL, RANBP17, RAP2B, RAPGEF4, RARB, RASGRF2, RASGRP1, RASSF8, RBFOX1, RBM12B, RBM19, RCOR3, REEP1, RFX3, RGS17, RGS4, RIT2, RMDN1, RMI1, RMP64, RNF144A, RNF150, RNLS, ROBO2, RORA, RORB, RP1, RPL10L, RPP21, RPS29, RPTOR, RRM2B, RSPO2, RSRC1, RUNX1T1, RWDD3, RYR2, SACS, SALL1, SAMD8, SAP130, SATB1, SATB2, SCAF4, SCMH1, SCN2A, SCYL3, SDHAF4, SDK1, SEC16B, SEC23A, SEC61B, SEMA6D, SENP6, SERPINB8, SERTAD4, SETBP1, SEZ6L, SFMBT2, SFRP2, SGCD, SGCZ, SGIP1, SGO1, SH2D4B, SHANK2, SHC3, SHISA6, SHISA9, SHTN1, SIM1, SIPA1L2, SIX3, SLC10A7, SLC14A2, SLC16A12, SLC17A6, SLC1A2, SLC24A3, SLC25A4, SLC26A7, SLC29A3, SLC35B3, SLC35D3, SLC45A3, SLC4A8, SLC6A15, SLC8A1, SLIT2, SLMAP, SMAD3, SMAD7, SMARCD3, SMCO4, SMG6, SMIM19, SMYD2, SNAP91, SND1, SNTG1, SNX29, SOD1, SORBS2, SORCS1, SORCS3, SORL1, SOX1, SOX2, SOX5, SOX6, SP3, SP4, SP8, SPATS1, SPOCK1, SPRY2, SRPK2, SRRM4, SRSF6, ST3GAL2, ST6GALNAC3, ST7L, STAU2, STIM2, STK32B, STK32C, STK39, STPG2, SUDS3, SUMO1, SYNDIG1, SYT1, SYT17, SYT4, SYT6, TAC1, TACC2, TAFA1, TAFA5, TBC1D1, TBC1D2, TBL1XR1, TBP, TCF4, TCF7L2, TDRD3, TEAD1, TECPR1, TENM2, TENM3, TENM4, TERF1, TERF2IP, TET2, TET3, TEX36, TFAP2B, TGFBRAP1, THAP12, THBS4, THRB, THSD7A, THSD7B, TLCD5, TLE1, TLE4, TMCC2, TMEFF2, TMEM120B, TMEM132B, TMEM135, TMEM163, TMEM170B, TMEM178B, TMEM182, TMEM185B, TMEM192, TMEM200C, TMEM63C, TMEM71, TMTC2, TNK2, TNKS, TNR, TNRC6A, TNRC6B, TNRC6C, TOX, TOX3, TPK1, TRHDE, TRHR, TRIB1, TRIM13, TRIM36, TRIO, TRPC4, TRPC7, TRPS1, TSHZ2, TSHZ3, TSLIG3A, TSN, TTC14, TTC28, TTC29, TTC39A, TUB, TULP4, TXNL1, TYW3, U2SURP, UBE2E2, UBE2E3, UBE2H, UBE2V2, UBXN7, UNC79, UQCRFS1, USP25, USP7, UTRN, VSTM2A, VSTM2B, VTI1A, VWC2, WDR7, WDR72, WIPF3, WIPI2, WSCD1, WSCD2, XPO7, XRN1, XYLT1, YME1L1, YOD1, YTHDF3, YWHAZ, ZBTB16, ZBTB20, ZBTB35, ZC3H12C, ZC3HC1, ZCWPW2, ZDHHC7, ZEB2, ZFAND3, ZFAND5, ZFHX3, ZFHX4, ZFP36L1, ZFPM2, ZIC1, ZIC2, ZIC4, ZKSCAN2, ZMYM4, ZMYND8, ZNF202, ZNF236, ZNF407, ZNF423, ZNF462, ZNF507, ZNF521, ZNF536, ZNF608, ZNF648, ZNF652, ZNF703, ZNF804A, ZNF804B, ZRANB1
